Paper: PMC12275098
Source: Rummagene, which extracts columns of genes from supplementary tables. Genes are given as human symbols even where the study used another organism, and not in the table's order.

Column: pgaf208.nxml-Table_1-Name
Genes (20): SIGLEC10 ZNF34 IQANK1 MATN3 DGAT1 DCXR ABO ELAPOR1 ACHE DYRK4 LYNX1 CELSR2 KIR2DS1 MYO1A NAT9 APLP1 MGST1 SLC12A9 SPAG1 HAP1
